Paper: PMC11485087
Source: Rummagene, which extracts columns of genes from supplementary tables. Genes are given as human symbols even where the study used another organism, and not in the table's order.

Column: ALZ-20-6960-s002.docx-0-Top_Driver_Gene
Genes (16): ASXL2, BRCC3, CBL, DNMT3A, GNAS, GNB1, IDH1, IDH2, JAK2, KRAS, NRAS, PPM1D, SF3B1, SRSF2, TET2, TP53
